Paper: PMC11938115
Source: Rummagene, which extracts columns of genes from supplementary tables. Genes are given as human symbols even where the study used another organism, and not in the table's order.

Column: BRB3-15-e70444-s001.docx-3-Gene_ID
Genes (51): GRB2, GABBR2, PLCB1, CHRNA7, NRG1, MAPK10, PRKAB2, IL2RG, MAPK1, GNG11, ABL2, BAD, PPM1E, PRKCB, CALM1, CHRNA4, ACTN2, RASGRP2, GNAO1, GRIA2, GRIN2A, GNG3, AKT3, IL17RD, FGF2, SLC1A2, PPP1CA, TGFA, FRS2, NSF, SPTBN1, MAPK11, PPM1A, HSPA8, NPTN, PLCG1, SPRED1, DUSP6, ITPR1, DUSP5, TSPAN7, ATF2, KCNJ6, CALM2, SYT1, VCL, GRM5, SNAP25, PRKAG2, SLC17A7, PPP3R1

Column: BRB3-15-e70444-s001.docx-4-Gene_ID
Genes (62): PRKAR1B, CALM2, ALDH2, PRKCZ, UBA52, PTPRA, SLC6A11, PPFIA2, WDR83, PSMC4, PRKACA, ACTB, MET, VAMP2, PPM1E, GLRB, YWHAB, PSMC5, GNG5, AKT2, MAP4K4, NTRK2, DUSP4, DLG3, CACNA1H, UBB, SPTAN1, NCALD, GABRA5, CSF1, PDPK1, FLNA, DUSP8, GLUL, GNAI2, SPTBN4, PSMB6, GRIN2A, TYK2, PSMD12, NF1, ADCY8, GOLGA7, PSMD1, ARAF, GNB1, PSMD13, MAPK8IP1, PPP2R2D, PSMD14, RAP1GAP, PPP1R1B, ACTN2, HSPA8, DLG4, ALDH5A1, ABHD17A, GAD1, MAPT, KBTBD7, AP2S1, PDE6D
